Source: Rummagene, which extracts columns of genes from supplementary tables. Genes are given as human symbols even where the study used another organism, and not in the table's order.

Genes (7): CTNNB1, TP53, SMAD4, GNAS, KRAS, VHL, RNF43
Column: jptm-49-5-364.nxml--Genetic_change

Paper: PMC4579276
